Paper: PMC6626023
Gene lists read by software from the paper's tables and supplementary files (Rummagene). Names were converted to human gene symbols, whatever the organism studied; row order is not kept.

Column: 41467_2019_11000_MOESM11_ESM.xlsx-AD_Brain_pathogenic_SNVs-Unnamed_8
Caption: Database (gnomAD r2.0.2)31. Utilizing the latest version of Phred-scaled CADD (combined annotation‐dependent depletion) score (GRCh3**8**)  Supplementary Data 8
Genes (171): AASS, ABCD1, ACTN2, ADAMTS18, ADH1C, ALDH7A1, ALG10, ALOX12B, ANKIB1, ANKRD23, ANKRD33, ANKS3, ANO4, ANO6, AOPEP, APOB, ARHGAP10, ASPNAT, B3GALT5, BAZ2A, BBS5, BCKDHA, BCL7A, BFSP1, CACNA1C, CACNA1I, CBX7, CCDC15, CCNY, CD163L1, CDCA2, CFAP299, CFAP46, CIROZ, CLGN, CNTNAP2, COL6A1, COL6A2, CORO1C, CPT1A, CRB1, CRNKL1, CSMD2, CXXC1, CYP2A13, DAAM2, DCAF17, DMRT2, DRC5, DUXB, ELAPOR1, EPSTI1, ERCC4, ESPL1, FADS1, FAM171A1, FAM177A1, FAM76A, FAT4, FBXO10, FGD6, FGF16, FN1, FNIP1, FREM2, FRMPD3, FZD1, GDF5, GJA5, GK2, GPR39, HAS2, HCAR2, HGF, HOXD8, IDE, IGF1R, IL17RD, ITGA1, ITGB4, ITIH1, ITPR2, KAT14, KCNH6, KLHL34, KLK15, LAMA1, LHFPL6, LHX8, LPIN1, LRIG1, LRP1, MAGEF1, MAP2K4, MEIOC, MFHAS1, MGAT4B, MIA3, MICAL2, MN1, MOS, MTOR, MUC5AC, MYO10, MYO15B, MYO1H, NAV2, NCOA4, NRAP, NSUN6, OR5AC2, PAPOLG, PCBP3, PCSK6, PFKL, PHLDB1, PIK3CA, PIK3R4, PIN1, PKDREJ, PLCG1, PLEC, POLR1E, PPM1G, PPP2CA, PPP2R1A, PTPN5, PTPRT, RAP1GAP2, RAPGEF2, RASGRF2, RBBP6, RBM38, RUSC2, SBF1, SCN2A, SCN9A, SDR42E2, SEMA6A, SLAMF8, SLC22A3, SLC27A6, SLC30A9, SLCO1A2, SMTNL2, SNCAIP, SPARCL1, SPHK2, SRF, SVEP1, TAB2, TAGLN, TAOK3, TCIRG1, TEKT4, THBS1, THSD4, TIE1, TMC5, TMEM132A, TNRC6B, TTLL5, VEGFC, VPS25, WWC1, WWC2, ZAP70, ZHX3, ZNF407, ZRANB1, ZSWIM6

Column: 41467_2019_11000_MOESM11_ESM.xlsx-non-AD_Brain_pathogenic_SNVs-CADD_phred_v1_4_gene
Caption: Database (gnomAD r2.0.2)31. Utilizing the latest version of Phred-scaled CADD (combined annotation‐dependent depletion) score (GRCh3**8**)  Supplementary Data 8
Genes (35): ABHD16B, ACVR1, APEX1, CAMTA1, CATSPERT, CLIP1, COL5A1, CPD, DDX23, DRC5, ELAPOR2, LDHB, LDLR, LOXHD1, NEXMIF, NPFFR2, NRXN1, PCP2, PIGT, PJA1, PLXNA4, POLR2L, PRMT5, PRPH, REV3L, SLC17A6, SPAST, STAB1, TBC1D10A, TMEM185A, TOGARAM2, VTCN1, YY2, ZNF30, ZNF507

Column: 41467_2019_11000_MOESM11_ESM.xlsx-AD_Blood_pathogenic_SNVs-CADD_phred_v1_4_gene
Caption: Database (gnomAD r2.0.2)31. Utilizing the latest version of Phred-scaled CADD (combined annotation‐dependent depletion) score (GRCh3**8**)  Supplementary Data 8
Genes (643): AANAT, ABCA12, ACAD10, ACADVL, ACAP1, ACAP2, ACAP3, ACOXL, ACSM3, ADAD2, ADAM33, ADAMTS20, ADAMTS4, ADAMTS6, ADAMTSL1, ADCY1, ADCY3, ADCY9, ADGRB1, ADH4, ADNP2, ADRB2, ADRM1, AGAP1, AGFG1, ALDH1B1, ALDH1L1, AMIGO1, ANKRD24, ANKRD50, ANKS1A, ANO9, ANXA4, AOX1, AP1G1, AP2A1, APOA1, APOB, ARHGAP45, ARHGAP9, ARID2, ARL6, ARNT2, ASAH1, ASB15, ASIC4, ASTN1, ASXL1, ATM, ATP10A, ATP11B, ATP2B2, ATRNL1, ATRX, AXL, B3GAT1, B3GNT9, B4GALNT3, BAZ1B, BAZ2B, BCOR, BCORL1, BDNF, BIN3, BMAL2, BMPER, BMX, BNC2, BNIP5, BRINP3, BRWD3, BSCL2, BSN, BZW1, C1QA, C2CD3, C5AR2, C6orf120, CACNA1B, CACNA1C, CACNA1D, CACNA1H, CACNA1S, CACNA2D4, CAMSAP3, CAND1, CARM1, CASQ1, CASZ1, CBFA2T2, CBFA2T3, CBX7, CCDC120, CCDC13, CCDC22, CCDC39, CCKAR, CCN5, CCNJL, CCSER1, CCT5, CD101, CD151, CDKN2C, CELF3, CELSR3, CENPI, CEP112, CFAP74, CFTR, CHD5, CHEK2, CHRD, CHRND, CHST2, CHST6, CHST7, CHSY1, CIT, CLEC1A, CLTA, CLUH, CNOT2, CNTROB, COL11A1, COL4A5, COL6A1, COL7A1, COMP, COPE, CREB1, CRELD2, CRISPLD1, CRYBA1, CRYBG2, CSMD2, CSRNP2, CSRP3, CTBP2, CTBS, CTSS, CUL9, CXCR4, CYLD, CYP2E1, DCAF10, DCLK2, DCLRE1A, DDIAS, DDX21, DDX53, DGKI, DKK2, DKK3, DMAP1, DMD, DMRT2, DNAH12, DNAJA1, DNAJC22, DNER, DNMT3A, DOCK1, DOCK7, DPAGT1, DTX4, DYRK1B, E2F1, EEFSEC, EGFR, EIF2B5, EIF4ENIF1, EIF4G3, EPB41L3, EPHA10, EPHB2, EPOR, ERBB4, ERBIN, ERICH3, ESRP1, EXOC2, F11, FADS2, FAM124A, FAM131B, FAM171A1, FAM194C, FAM229A, FAT1, FAT4, FDXR, FER, FGD5, FHDC1, FHL3, FLNC, FLVCR2, FN1, FOXRED2, FPGT, G6PC1, GAB3, GABRA5, GABRB2, GABRB3, GAD2, GALM, GALNTL6, GAN, GARNL3, GBE1, GBX1, GCC1, GFRAL, GIGYF2, GJB5, GMPS, GNA14, GNAS, GNB3, GNE, GOLPH3L, GPER1, GPR158, GPR82, GREB1L, GRID2, GRIK1, GRIK3, GRIPAP1, GRM7, GTF3C1, GULP1, H2AC1, HAND2, HBEGF, HCFC1, HCN1, HDAC9, HDLBP, HEATR3, HEATR6, HECTD1, HHIPL1, HHIPL2, HIGD1B, HIP1R, HK2, HLF, HMCN1, HMCN2, HMGA1, HNF4A, HOMER2, HOXB6, HOXD9, HS3ST5, HS6ST3, ICE1, IDH3A, IER5, IFFO1, IFNW1, IFT122, IFT52, IGF1R, IGF2BP1, IGSF1, IKZF5, IL27, IL31RA, IMPG1, INPPL1, INSR, INSRR, INTS15, INTS2, IRF1, IRX5, ISLR2, ISY1-RAB43, ITGA1, ITGAV, ITPRIPL2, IVNS1ABP, KAT2B, KCNA1, KCNA2, KCND2, KCNH5, KCNIP2, KCNK5, KCNS2, KCNT1, KCNT2, KCNU1, KDELR1, KDM4A, KDM4C, KIAA0930, KIDINS220, KIF14, KIF18B, KIF1A, KIF7, KLB, KLF4, KLHL12, KLHL40, KRT26, KRT85, KSR2, KYAT3, LAMA3, LAMB3, LAMC1, LATS2, LCK, LDB3, LEO1, LGR4, LIN7C, LOXHD1, LRBA, LRP1, LRP12, LRRC55, LRRC8D, LRRN3, LY75-CD302, LYPD4, MAGEA12, MAML2, MAP1B, MASP1, MASTL, MATK, MATN1, MBD5, MC5R, MCM2, MCOLN1, MDGA1, MDM4, MDN1, MED24, METTL3, MEX3A, MFHAS1, MGAT2, MINAR1, MMP19, MOB3A, MRC2, MROH2A, MROH7, MTFMT, MYCBP2, MYD88, MYH13, MYH15, MYO10, MYO16, MYOC, MYOM3, NAA11, NALF2, NEB, NECTIN3, NEDD8-MDP1, NF1, NFATC1, NGFR, NHS, NOL8, NOS1AP, NOTCH2, NOXRED1, NRAS, NRBP1, NRBP2, NSD2, NSUN6, NTF3, NUB1, NUMA1, NUP153, NUP155, NUP98, NWD2, NXF1, OGT, OPLAH, OPTC, OR5AN1, ORC1, OSBPL7, OSER1, OTOGL, PALM, PAPOLB, PAPPA, PARD3, PAX2, PCARE, PCDH1, PCDH15, PCDH9, PCSK1N, PDCD11, PDLIM4, PDS5B, PEG3, PFKFB1, PGLYRP2, PHKA2, PIAS4, PIEZO2, PIK3C2A, PKN1, PKNOX2, PLA2G3, PLA2G4F, PLB1, PLBD2, PLCXD2, PLEC, PLEKHF1, PLEKHF2, PLEKHG4, PLK5, PLPBP, PLXNB2, PMP22, PNPLA6, POLN, POLR3A, POLR3E, POM121L2, PORCN, POSTN, PPL, PPM1D, PPM1L, PPP1R37, PPP1R3D, PRDM12, PRMT9, PRND, PROC, PRPSAP2, PRR14L, PRR35, PSEN2, PSME4, PTPN14, PTPN23, PTPRG, PTPRS, PTPRZ1, PXDN, RAB9B, RAD54L2, RASGEF1B, RASGRP4, RBFOX1, RBM10, RBM20, RC3H1, RC3H2, REM2, REN, REV3L, REX1BD, RFX1, RGS7BP, RNF112, RNF121, RNF125, RNF208, RNF212B, RNF213, RNF26, RNF40, ROR1, RPTOR, RRAS, RSPH14, RSPH4A, RSPO1, RTN4RL1, RUNX1T1, RYR2, S100P, S1PR2, SACS, SAMD11, SAP130, SAP30L, SCN2A, SCTR, SDC3, SEMA3E, SEMA4F, SEMA5B, SEMA6D, SETDB2, SF3B1, SFTPD, SH3BP1, SH3BP5, SH3RF2, SHANK1, SIPA1L1, SKOR2, SLC12A6, SLC16A2, SLC22A11, SLC22A2, SLC23A2, SLC24A1, SLC25A25, SLC26A1, SLC26A9, SLC28A1, SLC35E1, SLC39A13, SLC4A2, SLC5A12, SLC6A14, SLC6A18, SLC8A3, SLC9A2, SLF2, SMG7, SND1, SNIP1, SNX15, SOBP, SORCS2, SOX12, SPATA31D1, SPECC1, SPTBN1, SRSF2, SRXN1, SSH2, STAG2, STAT6, STIM1, STIM2, STK36, STN1, SVEP1, SVIL, SYNE2, SYNJ1, SYT5, TAB3, TACC2, TAFA4, TBC1D1, TCF7L2, TCIRG1, TCP11L2, TDRD5, TDRD6, TEAD4, TEKT2, TENM3, TENM4, TENT5A, TERB1, TET2, TFAP2B, TGFBR3, THADA, THAP6, TLN1, TMEM160, TMEM178A, TMPRSS3, TNFAIP3, TNRC6B, TP53I3, TRABD2B, TRANK1, TRAPPC9, TREX1, TRIM36, TRIM42, TRMT61A, TRPC7, TRPM6, TRPS1, TRPV4, TSC2, TSPEAR, TSPOAP1, TTC12, TTN, TUBG1, UBR4, UBR5, UGT3A2, UMODL1, UNC13C, UNC13D, UNC5D, UPF2, USP11, USP2, USP22, UTP25, UTY, VAMP5, VSIG8, VSTM2A, VWA5A, WDR17, WDR41, WDR59, WDR64, WIPI1, WNT7A, YIPF3, YLPM1, YY2, ZBTB20, ZBTB33, ZBTB8B, ZDBF2, ZER1, ZFR, ZMYM3, ZNF14, ZNF445, ZNF598, ZNF618, ZNF804A, ZNF84, ZRSR2

Column: 41467_2019_11000_MOESM11_ESM.xlsx-non-AD_Blood_pathogenic_SNVs-CADD_phred_v1_4_gene
Caption: Database (gnomAD r2.0.2)31. Utilizing the latest version of Phred-scaled CADD (combined annotation‐dependent depletion) score (GRCh3**8**)  Supplementary Data 8
Genes (102): A2M, ABCC10, ABCG2, AGAP1, AOC2, AQP1, ARHGAP28, ATL2, ATP2C2, BCOR, C1orf185, CAP1, CCDC191, CCR10, CDH8, CEP170B, CFAP65, CHD7, CLEC16A, COL22A1, COL24A1, CPLANE1, CREG2, CSTF2T, CTXN2, DCX, DCXR, DDX25, DHX38, DNAH3, DNMT3A, EP300, EZH1, FAT1, FAT4, FBXO21, GPD1L, GSX2, HECTD4, HGFAC, HMCN2, HOXB13, HSPBAP1, IL1RAPL1, IL7R, INSIG1, IQSEC1, ITGB3, KCNV2, KIF19, KLHL38, KY, LDB3, LHX8, LRRTM4, MYO1F, NADK2, NBEAL2, NFKBIZ, NUDCD1, NXPE1, OR2C3, OR51G2, OXGR1, PCDHGB5, PCED1A, PCLO, PDE10A, PDE1A, PDZRN3, PIK3CB, PKHD1, PLOD2, PPM1D, PTGER4, PTPRD, PURB, RPS6KA5, SACK1G, SACS, SETD5, SIPA1L1, SPTBN2, SPTBN4, STARD5, STX11, SVEP1, SYNE1, TACC2, TGFB1, TMEM185A, TMTC2, TOP3B, TPP2, TRIP12, TSLIG3C, TTC39B, UBE2J2, XKR4, ZCCHC7, ZNF536, ZNRF4

Column: 41467_2019_11000_MOESM6_ESM.xlsx-Supplementary_Data_3-Unnamed_2
Caption: and using validation results through targeted amplicon sequencing (Supplementary Fig. 2, Supplementary Data 2, **3**)  Supplementary Data 3
Genes (52): AHDC1, ALDH6A1, CARM1, CDH11, CEPT1, CHST1, CREB3L1, CSGALNACT2, CSN3, CX3CR1, CYBB, DCTN6, DNAH1, DNAJB6, FAT3, FNIP2, GAK, GRIN2B, GRM4, IP6K1, KCNC1, KMT2D, LRP12, MPO, MRPS27, MRPS5, MS4A14, MXRA5, ORC2, OTOF, PML, POLR2B, POM121, PPARGC1A, PPP1R3A, PXDN, RBMX, SERPINB13, SLC26A2, SLC33A1, SLC66A1, SMIM12, SRRM2, TDRD12, TET3, TIAM1, TMEM221, TNK1, USP31, ZFHX4, ZNF541, ZSWIM6

Column: 41467_2019_11000_MOESM8_ESM.xlsx-AD_Brain_Postfiltered_SNVs-Unnamed_8
Caption: alleles, thereby allowing us to accurately detect low-level somatic mutations (variant allelic frequency [VAF] <**5**)  Supplementary Data 5
Genes (316): AASS, ABCD1, ACACB, ACAN, ACTN2, ADAMTS18, ADH1C, AGBL1, AGL, ALDH7A1, ALG10, ALOX12B, ANK1, ANKIB1, ANKRD23, ANKRD33, ANKS3, ANO4, ANO6, ANXA2, AOPEP, APOB, AQP9, ARHGAP10, ARHGEF2, ARID3C, ASAP3, ASPNAT, ASTE1, ATXN7, B3GALT5, BAZ2A, BBS5, BCKDHA, BCL7A, BDNF, BFSP1, C22orf39, CACNA1A, CACNA1C, CACNA1I, CALHM3, CASP9, CBX7, CCDC102B, CCDC15, CCDC82, CCNY, CD163L1, CDCA2, CDH24, CDK5RAP2, CDKL5, CFAP299, CFAP46, CFAP54, CIROZ, CLGN, CNN1, CNTN5, CNTNAP2, COASY, COL6A1, COL6A2, CORO1C, CPT1A, CRB1, CRNKL1, CRYBG1, CSMD2, CXXC1, CYP2A13, DAAM2, DAB1, DCAF17, DEFB118, DMRT2, DNAH10, DNAH7, DNASE1L2, DOCK5, DRC5, DUXB, EBF3, ECPAS, EFHC2, ELAPOR1, EPSTI1, ERCC4, ESPL1, FADS1, FAM171A1, FAM177A1, FAM76A, FARP2, FAT4, FBXO10, FBXW5, FGD6, FGF16, FN1, FNIP1, FREM2, FRMPD3, FZD1, GDF5, GEMIN5, GFRA2, GJA5, GK2, GPR39, GPRIN2, HAS2, HCAR2, HDAC5, HECTD4, HEMGN, HEPHL1, HEYL, HGF, HOXD8, HPS5, HTR5A, IBSP, IDE, IGF1R, IL17RD, INAVA, ITGA1, ITGB4, ITIH1, ITPR2, ITPR3, KAT14, KCNG4, KCNH6, KIAA1614, KIF26A, KIFAP3, KLHL34, KLK15, KMT2D, KNL1, KPRP, KRT74, LAMA1, LAMB3, LHFPL6, LHX4, LHX8, LIMA1, LMF1, LPIN1, LRIG1, LRP1, LRRC72, LRRN4CL, LTB4R, LY9, LYSMD4, MAGEF1, MAP2K4, MEGF6, MEIOC, MFHAS1, MFRP, MGAT4B, MIA3, MICAL2, MN1, MOS, MROH1, MROH5, MTCL2, MTMR9, MTOR, MUC16, MUC17, MUC5AC, MYO10, MYO15B, MYO1H, NAV2, NCOA4, NEK9, NPTX2, NPY5R, NR2F6, NRAP, NSUN6, NTMT2, NUDT8, ODAM, OR5AC2, OR7G1, PANX3, PAPOLG, PBRM1, PCARE, PCBP3, PCDH15, PCSK6, PCYOX1, PDE6B, PFKL, PHLDB1, PHTF1, PIK3CA, PIK3R4, PIN1, PITPNM3, PKDREJ, PLCG1, PLEC, PLN, PNKD, POLR1E, PPM1G, PPP2CA, PPP2R1A, PRAG1, PRDX3, PRKCH, PTPN5, PTPRT, PXYLP1, RABL6, RAP1GAP2, RAPGEF2, RASGRF2, RBBP6, RBM38, RHD, RNF34, ROBO2, RUSC2, SBF1, SCARF2, SCART1, SCN10A, SCN2A, SCN9A, SCNN1D, SDR42E2, SEL1L3, SEMA6A, SHANK2, SHISAL2A, SLAMF8, SLC22A10, SLC22A3, SLC27A6, SLC30A9, SLC35F1, SLC39A13, SLC6A6, SLCO1A2, SMC1B, SMTNL2, SNCAIP, SNW1, SPARCL1, SPATS1, SPHK2, SPINK5, SRF, STARD9, SVEP1, TAB2, TAGLN, TAOK3, TASOR2, TBL1X, TCIRG1, TEKT4, TEX101, THBS1, THPO, THSD4, TIE1, TMC5, TMEM132A, TMEM63B, TNRC6B, TNS4, TRPV3, TTLL5, TWF2, UNC13B, USP20, USP29, USP35, VEGFC, VNN2, VPS25, WDR3, WDR75, WDR87, WDTC1, WIZ, WWC1, WWC2, WWC3, ZACN, ZAP70, ZGRF1, ZHX3, ZNF16, ZNF229, ZNF366, ZNF407, ZNF518B, ZNF785, ZRANB1, ZSCAN30, ZSWIM6

Column: 41467_2019_11000_MOESM8_ESM.xlsx-non-AD_Brain_Postfiltered_SNVs-CADD_phred_v1_4_gene
Caption: alleles, thereby allowing us to accurately detect low-level somatic mutations (variant allelic frequency [VAF] <**5**)  Supplementary Data 5
Genes (79): ABHD16B, ACVR1, ADAMTSL2, AHSG, APEX1, AUNIP, BCAS3, BRD1, BRINP2, CACNA1D, CAMTA1, CATSPERT, CHRNA10, CHST4, CLEC16A, CLIP1, COL22A1, COL5A1, CPD, CSPG4, DCAF7, DDX23, DEFA6, DENND4A, DIDO1, DRC5, DSG3, EDC4, ELAPOR2, GOLGA2, HPS5, ITPRIP, KIF14, LDHB, LDLR, LONP1, LOXHD1, MRPS26, NEXMIF, NOTCH3, NPFFR2, NRXN1, OBSCN, P2RY2, PAF1, PCP2, PHLDB1, PIDD1, PIGT, PJA1, PLXNA4, POLR2L, POM121L2, PRMT5, PRPH, REV3L, RHBG, RIMBP2, SCN10A, SERPINC1, SIKE1, SLA, SLC17A6, SLC1A6, SLC22A11, SLCO6A1, SPAST, SPATA31E1, STAB1, TBC1D10A, TMEM185A, TOGARAM2, VTCN1, WDR48, YY2, ZNF30, ZNF469, ZNF507, ZNF556

Column: 41467_2019_11000_MOESM8_ESM.xlsx-AD_Blood_Postfiltered_SNVs-CADD_phred_v1_4_gene
Caption: alleles, thereby allowing us to accurately detect low-level somatic mutations (variant allelic frequency [VAF] <**5**)  Supplementary Data 5
Genes (1171): A2ML1, AANAT, ABCA12, ABCC12, ABCC5, ABCC9, ACAD10, ACADVL, ACAN, ACAP1, ACAP2, ACAP3, ACOXL, ACP7, ACSM3, ACSS2, ADAD2, ADAM33, ADAMTS17, ADAMTS20, ADAMTS4, ADAMTS6, ADAMTSL1, ADAMTSL4, ADCY1, ADCY3, ADCY9, ADGRA3, ADGRB1, ADGRF1, ADH4, ADIPOR2, ADNP2, ADRB2, ADRM1, AFG2A, AGAP1, AGFG1, AGFG2, AGRN, AGT, AGTR2, AKAP5, AKAP6, ALDH1A3, ALDH1B1, ALDH1L1, ALG13, ALLC, ALMS1, ALPK2, ALX1, AMIGO1, ANAPC2, ANK1, ANK3, ANKRD24, ANKRD30A, ANKRD50, ANKS1A, ANO9, ANXA4, AOX1, AP1G1, AP2A1, AP4B1, APC, APOA1, APOB, AQP4, AQP6, AR, ARHGAP20, ARHGAP45, ARHGAP8, ARHGAP9, ARHGEF1, ARID2, ARL6, ARNT2, ARPC5, ARPP21, ARSF, ART5, ASAH1, ASB15, ASB18, ASIC4, ASTN1, ASXL1, ATG7, ATM, ATN1, ATOH8, ATOSA, ATP10A, ATP11B, ATP1A3, ATP2B2, ATP2B3, ATP4A, ATP6V0D2, ATP7B, ATRNL1, ATRX, AWAT2, AXL, B3GALT1, B3GAT1, B3GNT9, B4GALNT3, BAZ1B, BAZ2B, BBS12, BCAR1, BCOR, BCORL1, BDNF, BIN3, BIRC6, BMAL2, BMP5, BMP7, BMPER, BMX, BNC2, BNIP5, BOC, BOP1, BRD10, BRINP1, BRINP2, BRINP3, BRWD3, BSCL2, BSN, BZW1, C16orf96, C17orf67, C1QA, C1orf116, C1orf159, C2CD3, C5AR2, C6orf120, CABP4, CACNA1B, CACNA1C, CACNA1D, CACNA1H, CACNA1S, CACNA2D3, CACNA2D4, CAD, CALD1, CALML3, CAMSAP3, CAND1, CAND2, CARD9, CARM1, CASQ1, CASZ1, CBFA2T2, CBFA2T3, CBX7, CCDC120, CCDC13, CCDC22, CCDC39, CCDC57, CCDC70, CCKAR, CCN5, CCNB1IP1, CCNJL, CCSER1, CCT5, CD101, CD151, CD200R1L, CD55, CD80, CDHR4, CDKN2C, CELF3, CELSR3, CENPI, CEP112, CEP170B, CEP295NL, CFAP251, CFAP74, CFAP96, CFTR, CHAF1A, CHD5, CHD9, CHEK2, CHIT1, CHRD, CHRM5, CHRNA6, CHRND, CHST15, CHST2, CHST6, CHST7, CHST8, CHSY1, CIDEB, CILP, CIMIP2C, CIT, CITED2, CLASRP, CLCA2, CLDN22, CLEC1A, CLIP3, CLTA, CLTCL1, CLUH, CMC4, CMKLR1, CNOT2, CNST, CNTN5, CNTROB, COL11A1, COL12A1, COL4A5, COL4A6, COL5A1, COL6A1, COL6A6, COL7A1, COL9A1, COLEC12, COMP, COPE, COQ7, CPA5, CPN1, CPN2, CPXM2, CR1, CRACD, CREB1, CREB3L3, CRELD2, CRISPLD1, CRYBA1, CRYBG2, CSMD2, CSN3, CSRNP2, CSRP3, CTBP2, CTBS, CTSD, CTSS, CUL9, CXCR4, CYLD, CYP2E1, DACT2, DAW1, DCAF10, DCLK2, DCLRE1A, DDIAS, DDX21, DDX27, DDX53, DENND1A, DGKI, DHX30, DIAPH1, DIP2B, DKK2, DKK3, DLC1, DLGAP4, DMAP1, DMD, DMKN, DMRT2, DMRTA1, DNAAF8, DNAH12, DNAH2, DNAH3, DNAH6, DNAH8, DNAJA1, DNAJC22, DNER, DNHD1, DNM1, DNMT3A, DNMT3B, DNTTIP2, DOCK1, DOCK4, DOCK7, DPAGT1, DRAXIN, DTX4, DUSP9, DYNLRB2, DYRK1B, DYRK4, DYSF, E2F1, EEFSEC, EFCAB12, EFCAB13, EFCAB9, EFNA2, EGFR, EIF2B5, EIF3A, EIF4ENIF1, EIF4G3, ELF4, ELP5, EME2, EPB41L3, EPHA10, EPHB2, EPHB4, EPOR, ERAP2, ERBB4, ERBIN, ERICH3, ERN2, ESRP1, ETNK2, ETV1, EXOC2, F11, FADS2, FAM124A, FAM131B, FAM171A1, FAM171B, FAM194C, FAM229A, FAM234A, FAT1, FAT2, FAT3, FAT4, FBLIM1, FBN3, FBXO16, FBXO39, FCN2, FCRLB, FDXR, FER, FGD5, FGF5, FGFBP3, FHAD1, FHDC1, FHL3, FLG2, FLNA, FLNC, FLVCR2, FN1, FNDC1, FNIP2, FOSL2, FOXRED2, FPGT, FRAS1, FRMD4B, FRMPD3, FSIP2, FSTL4, FSTL5, G6PC1, GAB3, GABRA5, GABRB2, GABRB3, GAD2, GALM, GALNT10, GALNT9, GALNTL6, GAN, GARIN5B, GARNL3, GBE1, GBP3, GBX1, GCC1, GCK, GCNT4, GDAP1, GDF3, GEN1, GFRAL, GIGYF2, GIPC2, GJB5, GJB6, GK5, GKN2, GLRX2, GMPS, GNA14, GNAI2, GNAS, GNAT3, GNB3, GNE, GOLPH3, GOLPH3L, GPAT3, GPCPD1, GPER1, GPR158, GPR50, GPR6, GPR82, GPR87, GPSM2, GREB1L, GRID2, GRIK1, GRIK3, GRIK4, GRIN2B, GRIPAP1, GRK3, GRM4, GRM7, GSAP, GTF3C1, GTPBP1, GTSF1L, GULP1, H2AC1, HAND2, HARS2, HAUS3, HBEGF, HCFC1, HCN1, HDAC6, HDAC9, HDGF, HDLBP, HEATR3, HEATR6, HECTD1, HHIPL1, HHIPL2, HIGD1B, HIP1R, HK2, HLF, HMCN1, HMCN2, HMGA1, HNF4A, HOMER2, HOXB6, HOXD9, HS3ST5, HS6ST3, HSD17B3, HSPA12A, HTR2C, HTR3D, HTR4, HYCC1, HYOU1, ICAM3, ICE1, IDH3A, IER5, IFFO1, IFI44, IFNW1, IFRD2, IFT122, IFT172, IFT22, IFT52, IGF1R, IGF2BP1, IGLL5, IGSF1, IKZF5, IL16, IL18RAP, IL1B, IL22RA1, IL27, IL31RA, IL36RN, IL6, IMPG1, INHBE, INPP5J, INPPL1, INSR, INSRR, INTS15, INTS2, IPO9, IRF1, IRGC, IRX5, ISLR, ISLR2, ISY1-RAB43, ITFG2, ITGA1, ITGAV, ITPR1, ITPRID1, ITPRIPL2, IVNS1ABP, JUN, KANK1, KAT2B, KCNA1, KCNA2, KCNAB2, KCND2, KCNF1, KCNH3, KCNH5, KCNIP2, KCNK5, KCNS2, KCNT1, KCNT2, KCNU1, KCTD16, KDELR1, KDM4A, KDM4C, KDM5C, KDM6B, KHDRBS2, KIAA0930, KIAA1210, KIDINS220, KIF14, KIF18B, KIF1A, KIF7, KLB, KLF12, KLF4, KLHL12, KLHL24, KLHL30, KLHL4, KLHL40, KLK3, KMT2D, KNDC1, KPRP, KRT26, KRT77, KRT85, KSR2, KYAT3, LAMA3, LAMA4, LAMB3, LAMC1, LARP4B, LATS2, LBX2, LCK, LDB3, LEO1, LFNG, LGR4, LGR5, LIMCH1, LIMD1, LIN7C, LNX1, LOXHD1, LPA, LRBA, LRFN2, LRGUK, LRP1, LRP12, LRP1B, LRRC15, LRRC30, LRRC4B, LRRC55, LRRC63, LRRC8D, LRRIQ4, LRRK2, LRRN3, LRTM3, LY75-CD302, LYPD4, MADD, MAGEA12, MAGEB6, MAGEB6B, MAML2, MAMLD1, MAP1B, MAP2, MAP3K21, MAPK8IP2, MASP1, MAST2, MAST3, MASTL, MATK, MATN1, MBD5, MBNL1, MBTPS1, MC2R, MC5R, MCM2, MCOLN1, MCTP1, MDGA1, MDM4, MDN1, MED24, MEF2C, METTL3, MEX3A, MEX3D, MFHAS1, MGAM, MGAT2, MICU1, MINAR1, MLST8, MMP19, MMS19, MMS22L, MN1, MOB3A, MPDZ, MRC2, MRGPRG, MROH2A, MROH7, MRPL37, MRPS12, MS4A14, MTA3, MTCL1, MTFMT, MUC16, MVD, MYADM, MYBL2, MYCBP2, MYD88, MYH13, MYH15, MYH7, MYMK, MYO10, MYO16, MYOC, MYOM3, NAA11, NALCN, NALF2, NBEAL2, NCKAP1L, NCKAP5, NEB, NECAP1, NECTIN3, NEDD8-MDP1, NEFM, NEURL1, NF1, NFAM1, NFATC1, NGFR, NHS, NIM1K, NLRP4, NLRP8, NOBOX, NOL8, NOP2, NOS1, NOS1AP, NOTCH2, NOXRED1, NPR2, NPTX1, NRAP, NRAS, NRBP1, NRBP2, NSD2, NSUN6, NTF3, NTNG1, NTRK1, NTSR1, NUB1, NUMA1, NUP153, NUP155, NUP98, NWD1, NWD2, NXF1, OGT, OPLAH, OPTC, OR10K1, OR2G3, OR4N5, OR5AN1, OR6C70, OR6X1, ORC1, ORC3, ORC6, OSBPL6, OSBPL7, OSER1, OTOG, OTOGL, OXA1L, PADI1, PALB2, PALM, PALMD, PAPOLB, PAPPA, PAQR3, PARD3, PATZ1, PAX2, PCARE, PCDH1, PCDH12, PCDH15, PCDH17, PCDH18, PCDH9, PCDHA2, PCDHAC1, PCDHB3, PCDHGA2, PCDHGA8, PCDHGB2, PCK1, PCSK1N, PDCD11, PDLIM4, PDS5B, PDZRN3, PDZRN4, PEG3, PFKFB1, PFN2, PGLYRP2, PHKA2, PIAS4, PIEZO2, PIGV, PIK3C2A, PJA1, PKD1L2, PKN1, PKNOX2, PLA1A, PLA2G3, PLA2G4E, PLA2G4F, PLB1, PLBD2, PLCD1, PLCXD2, PLD1, PLD2, PLEC, PLEKHF1, PLEKHF2, PLEKHG4, PLK5, PLPBP, PLPPR3, PLXNA4, PLXNB2, PLXNC1, PMP22, PNPLA6, POLN, POLR3A, POLR3B, POLR3E, POM121L2, PORCN, POSTN, POU4F3, PPL, PPM1D, PPM1L, PPP1R37, PPP1R3D, PPP2R3A, PRDM12, PRDM15, PRDM16, PRKCG, PRKDC, PRMT9, PRND, PROC, PROKR2, PRPSAP2, PRR14L, PRR35, PSEN2, PSME4, PTCH1, PTPN14, PTPN23, PTPN3, PTPRB, PTPRG, PTPRR, PTPRS, PTPRZ1, PXDN, PXDNL, R3HDM1, RAB9B, RAD54L2, RAP1GAP, RASGEF1B, RASGRP4, RBFOX1, RBM10, RBM20, RBMXL2, RC3H1, RC3H2, RDH16, RECQL5, RELN, RELT, REM2, REN, REV3L, REX1BD, RFX1, RGS12, RGS7BP, RHBDF2, RIMBP2, RIN2, RIPK4, RNASE13, RNF112, RNF113A, RNF121, RNF125, RNF208, RNF212B, RNF213, RNF214, RNF26, RNF40, RNPEP, ROR1, RP1, RPTOR, RRAS, RSPH14, RSPH4A, RSPO1, RSPO2, RTN4RL1, RUNX1T1, RYR1, RYR2, RYR3, S100P, S1PR2, SACS, SAMD11, SAP130, SAP30L, SARDH, SASH1, SASH3, SATL1, SAXO1, SAXO5, SCART1, SCN10A, SCN2A, SCO2, SCTR, SDC3, SELE, SELENON, SEMA3E, SEMA4F, SEMA5B, SEMA6D, SERPINA7, SETD2, SETDB2, SF3B1, SFTPD, SGCB, SGK1, SH3BP1, SH3BP5, SH3RF2, SHANK1, SHANK2, SIAH3, SIGLEC14, SIGLEC6, SIGLEC9, SIM2, SIPA1L1, SIPA1L2, SKOR2, SLC12A6, SLC14A1, SLC16A2, SLC1A7, SLC22A11, SLC22A2, SLC22A31, SLC23A2, SLC24A1, SLC25A25, SLC26A1, SLC26A2, SLC26A9, SLC28A1, SLC28A2, SLC30A2, SLC35E1, SLC39A13, SLC45A1, SLC4A2, SLC4A9, SLC5A12, SLC6A14, SLC6A18, SLC8A3, SLC9A2, SLCO2B1, SLCO5A1, SLF2, SMAD9, SMARCAL1, SMG7, SND1, SNIP1, SNX15, SOBP, SOD3, SORCS1, SORCS2, SOX12, SPATA16, SPATA31D1, SPECC1, SPINT3, SPTB, SPTBN1, SPTBN5, SRBD1, SRSF2, SRXN1, SSH2, SSH3, SSTR4, ST3GAL1, ST3GAL5, STAB2, STAG2, STAT6, STIM1, STIM2, STK36, STN1, STRN4, SVEP1, SVIL, SYNE2, SYNJ1, SYNM, SYT16, SYT5, TAB3, TACC2, TAF7, TAFA4, TAS1R2, TBC1D1, TCEANC, TCF7L2, TCIRG1, TCP11L2, TDRD5, TDRD6, TEAD4, TEKT2, TENM3, TENM4, TENT5A, TERB1, TERT, TET2, TFAP2B, TFF2, TGFB1, TGFBR3, TH, THADA, THAP6, THSD7A, TIMM17B, TLN1, TMEM160, TMEM178A, TMEM45B, TMPRSS3, TNFAIP3, TNFRSF19, TNFRSF25, TNFSF14, TNRC6B, TOPAZ1, TP53I3, TPPP2, TRABD2B, TRANK1, TRAPPC9, TREX1, TRIM21, TRIM36, TRIM42, TRIM46, TRIM67, TRMT61A, TRPC3, TRPC7, TRPM6, TRPM8, TRPS1, TRPV1, TRPV3, TRPV4, TSC2, TSN, TSPEAR, TSPOAP1, TTC12, TTLL1, TTN, TUBG1, TULP2, TULP4, TXNDC15, UBE2O, UBE3C, UBR4, UBR5, UGT3A2, UMODL1, UNC13C, UNC13D, UNC5A, UNC5D, UPF2, URGCP, URI1, USO1, USP11, USP2, USP22, USP29, USP32, UTP25, UTS2R, UTY, VAMP5, VIPR2, VPS11, VSIG8, VSTM2A, VWA5A, WDR17, WDR18, WDR41, WDR59, WDR64, WDR87, WFDC13, WIPI1, WNT7A, XKR7, YIPF3, YLPM1, YY2, ZBED8L, ZBTB1, ZBTB16, ZBTB17, ZBTB20, ZBTB21, ZBTB33, ZBTB7A, ZBTB8B, ZDBF2, ZDHHC22, ZER1, ZFHX4, ZFR, ZFR2, ZHX1-C8orf76, ZIM3, ZKSCAN2, ZMYM3, ZNF114, ZNF14, ZNF213, ZNF23, ZNF239, ZNF366, ZNF418, ZNF445, ZNF446, ZNF518A, ZNF598, ZNF618, ZNF630, ZNF749, ZNF75A, ZNF774, ZNF80, ZNF804A, ZNF84, ZNRF4, ZRSR2, ZSCAN32

Column: 41467_2019_11000_MOESM8_ESM.xlsx-non-AD_Blood_Postfiltered_SNVs-CADD_phred_v1_4_gene
Caption: alleles, thereby allowing us to accurately detect low-level somatic mutations (variant allelic frequency [VAF] <**5**)  Supplementary Data 5
Genes (186): A2M, ABCC10, ABCG2, ACSBG1, ACTBL2, ACVR2A, ADAMTSL2, AGAP1, AGAP2, AHRR, AOC2, AQP1, ARHGAP28, ATL2, ATP13A5, ATP2C2, BCOR, BNIP2, BRWD3, C1orf167, C1orf185, CACNA1B, CAP1, CASK, CCDC191, CCR10, CD5, CDC42BPA, CDH8, CDX4, CEP170B, CFAP65, CHD7, CLEC16A, CLSPN, COL17A1, COL22A1, COL24A1, COPB1, CPLANE1, CREG2, CSTF2T, CTNND2, CTXN2, CUX1, CYP4F22, DCX, DCXR, DDX25, DHX38, DISP2, DNAH3, DNMT3A, DSCAML1, EGR2, EP300, EZH1, FANCG, FAT1, FAT4, FBXO21, FMOD, GHSR, GPD1L, GSX2, HECTD4, HGFAC, HMCN1, HMCN2, HOXB13, HSPBAP1, IFITM5, IHO1, IL1RAPL1, IL7R, INSIG1, IQSEC1, ITGB3, KCNV2, KIF19, KLHDC4, KLHL38, KY, LDB3, LHX8, LINGO2, LPAR4, LRRTM4, MAP2K4, MEP1B, MPO, MUC16, MYO1F, NADK2, NBEAL2, NCKAP5, NCOA2, NELL1, NFKBIZ, NGFR, NRXN3, NUDCD1, NXPE1, OR1M1, OR2C3, OR51G2, OR56A4, OVOL1, OXGR1, P2RY4, PCDH8, PCDHGB5, PCED1A, PCLO, PDE10A, PDE1A, PDZRN3, PIH1D2, PIK3C2B, PIK3CB, PKHD1, PLEKHG2, PLOD2, PLXNA4, PLXNC1, PPM1D, PTGER4, PTPRD, PURB, RABGGTA, RPS6KA5, RTL1, RTN4R, RYR2, SACK1G, SACS, SEMA5B, SETD5, SIPA1L1, SLC18A3, SLC8A2, SLIT2, SORBS1, SOWAHB, SPRR2G, SPTBN2, SPTBN4, SRPK3, STARD5, STX11, SV2B, SVEP1, SYNE1, TAC4, TACC1, TACC2, TBC1D19, TECTA, TEKTL1, TGFB1, THAP10, TLL2, TMEM131L, TMEM185A, TMTC2, TNRC18, TOP3B, TPP2, TRABD2A, TRABD2B, TRAFD1, TRIP12, TSC2, TSLIG3C, TTC39B, U2AF2, UBE2J2, WASF1, WFDC11, XKR4, YRDC, ZCCHC7, ZNF2, ZNF536, ZNF568, ZNRF4

Column: 41467_2019_11000_MOESM7_ESM.xlsx-Supplemenatry_Data_4-Unnamed_5
Caption: capture microdissection (LCM) to isolate and enrich neuronal cells from the entorhinal cortex, subiculum, CA1-**4**  Supplementary Data 4
Genes (137): ABCB9, ACACB, ACAN, ACTN2, ADAMTS18, ADCY9, ADH1C, AGBL1, AGL, ALDH5A1, ALG10, ANKRD23, ANO10, APOB, ASAP3, ATXN7, BCAS3, BCKDK, BDNF, BFSP1, CACNA1C, CATSPERT, CBL, CD109, CFAP46, CNN1, CORO1C, CPD, DENND4A, DES, DSCAM, DYRK2, EBF3, EPSTI1, FBXO10, FCGR3B, FMR1, FNDC3B, FREM2, FRMPD3, FZD1, GK2, GNPTAB, GPRIN2, GRM1, GYS2, HCAR2, HDAC11, HEATR5A, HGF, HLCS, HPS5, HTRA3, IGF1R, INSRR, INVS, IRAK1, IRF6, KDM4D, KLF3, KPRP, LAMC2, LHX8, LRIG1, LRP1, LRWD1, LYSMD4, MAGEB6, MARK2, MCF2, MKNK1, MLYCD, MOS, MRGPRE, MT-CO1, MT-CYB, MT-ND1, MT-ND2, MT-ND3, MT-ND4, MT-ND6, MTOR, MYBBP1A, NAV1, NCOA4, NFATC2, NME8, NR2F6, ODAD2, PAK2, PANK3, PBRM1, PCBP3, PFKL, PHLDB1, PIN1, PKDREJ, PLEC, PLEKHH2, PPP2CA, PPP2R1A, PRKCH, PRPSAP1, PSEN1, PTPRT, RAB11B, RAD51, RAP1GAP2, RARA, RELN, RHOQ, RIC8B, RNF6, RREB1, SCN10A, SCN2A, SEL1L3, SIKE1, SKIC8, SLC17A6, SLC24A4, SLC35B2, SLC6A6, SLC9A3, SNTG2, SORT1, SULF2, TAF1, TBX6, TNRC6B, TPM1, TTN, VPS25, WDR48, WIZ, ZNF302, ZSWIM6

Column: 41467_2019_11000_MOESM12_ESM.xlsx-Supplementary_Data_9-Unnamed_1
Caption: mutations that directly affected the phosphorylation of tau protein (Fig. 3b and Supplementary Data **9**)  Supplementary Data 9
Genes (308): AASS, ABCD1, ACACB, ACAN, ACTN2, ADAMTS18, ADH1C, AGBL1, ALDH7A1, ALG10, ALOX12B, ANK1, ANKIB1, ANKRD23, ANKRD33, ANKS3, ANO4, ANO6, ANXA2, AOPEP, APOB, AQP9, ARHGAP10, ARHGEF2, ARID3C, ASAP3, ASPNAT, ASTE1, B3GALT5, BAZ2A, BBS5, BCKDHA, BCL7A, BDNF, BFSP1, C22orf39, CACNA1A, CACNA1C, CACNA1I, CALHM3, CASP9, CBX7, CCDC102B, CCDC15, CCDC82, CCNY, CD163L1, CDCA2, CDH24, CDK5RAP2, CDKL5, CFAP299, CFAP46, CFAP54, CIROZ, CLGN, CNTN5, CNTNAP2, COASY, COL6A1, COL6A2, CORO1C, CPT1A, CRB1, CRNKL1, CRYBG1, CSMD2, CXXC1, CYP2A13, DAAM2, DAB1, DCAF17, DEFB118, DMRT2, DNAH10, DNAH7, DNASE1L2, DOCK5, DRC5, DUXB, ECPAS, EFHC2, ELAPOR1, EPSTI1, ERCC4, ESPL1, FADS1, FAM171A1, FAM177A1, FAM76A, FARP2, FAT4, FBXO10, FBXW5, FGD6, FGF16, FN1, FNIP1, FREM2, FRMPD3, FZD1, GDF5, GEMIN5, GFRA2, GJA5, GK2, GPR39, GPRIN2, HAS2, HCAR2, HDAC5, HECTD4, HEMGN, HEPHL1, HEYL, HGF, HOXD8, HPS5, HTR5A, IBSP, IDE, IGF1R, IL17RD, INAVA, ITGA1, ITGB4, ITIH1, ITPR2, ITPR3, KAT14, KCNG4, KCNH6, KIAA1614, KIF26A, KIFAP3, KLHL34, KLK15, KMT2D, KNL1, KPRP, KRT74, LAMA1, LAMB3, LHFPL6, LHX4, LHX8, LIMA1, LMF1, LPIN1, LRIG1, LRP1, LRRC72, LRRN4CL, LTB4R, LY9, LYSMD4, MAGEF1, MAP2K4, MEGF6, MEIOC, MFHAS1, MFRP, MGAT4B, MIA3, MICAL2, MN1, MOS, MROH1, MROH5, MTCL2, MTMR9, MTOR, MUC16, MUC17, MUC5AC, MYO10, MYO15B, MYO1H, NAV2, NCOA4, NEK9, NPTX2, NPY5R, NRAP, NSUN6, NTMT2, NUDT8, ODAM, OR5AC2, OR7G1, PANX3, PAPOLG, PCARE, PCBP3, PCDH15, PCSK6, PCYOX1, PDE6B, PFKL, PHLDB1, PHTF1, PIK3CA, PIK3R4, PIN1, PITPNM3, PKDREJ, PLCG1, PLEC, PLN, PNKD, POLR1E, PPM1G, PPP2CA, PPP2R1A, PRAG1, PRDX3, PRKCH, PTPN5, PTPRT, PXYLP1, RABL6, RAP1GAP2, RAPGEF2, RASGRF2, RBBP6, RBM38, RHD, RNF34, ROBO2, RUSC2, SBF1, SCARF2, SCART1, SCN10A, SCN2A, SCN9A, SCNN1D, SDR42E2, SEL1L3, SEMA6A, SHANK2, SHISAL2A, SLAMF8, SLC22A10, SLC22A3, SLC27A6, SLC30A9, SLC35F1, SLC39A13, SLCO1A2, SMC1B, SMTNL2, SNCAIP, SNW1, SPARCL1, SPATS1, SPHK2, SPINK5, SRF, STARD9, SVEP1, TAB2, TAGLN, TAOK3, TASOR2, TBL1X, TCIRG1, TEKT4, TEX101, THBS1, THPO, THSD4, TIE1, TMC5, TMEM132A, TMEM63B, TNRC6B, TNS4, TRPV3, TTLL5, TWF2, UNC13B, USP20, USP29, USP35, VEGFC, VNN2, VPS25, WDR3, WDR75, WDR87, WDTC1, WWC1, WWC2, WWC3, ZACN, ZAP70, ZGRF1, ZHX3, ZNF16, ZNF229, ZNF366, ZNF407, ZNF518B, ZNF785, ZRANB1, ZSCAN30, ZSWIM6
